Paper: PMC11338781
Gene lists read by software from the paper's tables and supplementary files (Rummagene). Names were converted to human gene symbols, whatever the organism studied; row order is not kept.

Column: fgene-15-1448363.nxml-TABLE_1-Gene
Genes (20): HSP90AB1, HLA-A, IL6ST, TAP1, GPSM3, FKBPL, HLA-DRB1, PBX2, BAK1, MOG, AGPAT1, PRRC2A, MSH5, TRIM26, TRIM39, AGER, LTA, PPP1R11, LTB, HLA-DQB2

Column: Table1.XLSX-ST_2-Table_S2_The_two-sample_Mendelian_randomization_results_of_blood_GRN_and_JIA_GWAS_This_table_only_show_exposures_with_statistically_significant_MR_p-value_0_05_13_640; Table1.XLSX-ST_9-Unnamed_21
Genes (45): HLA-DOB, EGFL8, PBX2, HLA-DMB, MOG, FKBPL, EHMT2, PPP1R10, LST1, HLA-A, LTB, DDAH2, HSP90AB1, GPANK1, VWA7, AGER, SLC25A20, HLA-DQA2, PPP1R11, SGF29, HSPA1B, TRIM39, TRIM26, NCR3, ABHD16A, BAK1, CLN3, SKIC2, DXO, MSH5, HLA-DQB2, LY6G6F, PRRC2A, APOBR, ERAP2, IL6ST, GPSM3, TAP1, NPIPB7, LTA, CSNK2B, AGPAT1, HSD17B8, HLA-DRB1, PSMB8

Column: Table1.XLSX-ST_3-Table_S3_Sensitivity_analyses_results
Genes (5): SKIC2, HLA-DOB, MSH5, ERAP2, HLA-DQA2

Column: Table1.XLSX-ST_4-Unnamed_13
Genes (46): IL2RB, IL2RA, PRR5L, ANKRD55, VTCN1, FOXP1, UBE2L3, CXCR4, ADGRL2, JMJD1C, IKZF3, ERAP2, RUNX3, IL6, NFIA, HLA-DRB1, COG6, TNFRSF6B, TIMMDC1, AFF3, RUNX1, FNBP1, FAS, CYTL1, ZFP36L1, STAT4, IL21, RBMX, REEP3, PTPN22, TENM3, PRKG1, ATXN2, ANKRD30A, LURAP1L, TNFSF8, LTBP1, EFNB2, LTBR, PTPN2, ATP8B2, AHI1, TYK2, JAZF1, ACTA2, TNFSF11

Column: Table1.XLSX-ST_4-Unnamed_14
Genes (35): FOXP1, COG6, VTCN1, RUNX3, ERAP2, AFF3, LTBR, JMJD1C, PRR5L, TYK2, STAT4, JAZF1, LTBP1, FNBP1, ANKRD55, IL6R, PRKG1, PTPN2, LNPEP, FAS, TIMMDC1, RMI2, ATP8B2, RUNX1, ACTA2, STAT1, ATXN2, UBE2L3, ZFP36L1, IL2RA, AHI1, REEP3, IL2RB, ADGRL2, CCR3

Column: Table1.XLSX-ST_4-Unnamed_16
Genes (12): IL21, CYTL1, TM2D1, RSBN1, RUNX3, KEAP1, PTPN2, DCTD, STMN3, GSDMB, TOMM7, MFSD6

Column: Table1.XLSX-ST_5-Unnamed_1
Genes (136): ETV6, ITGB5, FOS, CXCL1, PLAUR, CALD1, DUSP2, OSM, TUBB2A, ADCY7, ASAP1, C9orf72, LILRA5, GMPR, FCHSD2, RASGEF1B, TNFAIP6, DAPK1, CTTN, PTPN22, THBS1, UBE3C, SIK1, AVL9, CD247, KLF4, AREG, SMAD3, ELF2, STIM1, PCYT1B, MSN, GNG11, RERE, TCF7L2, RBM47, FCGR1A, H2BC8, MEX3C, AOPEP, GADD45A, CLU, STAT3, OLR1, DYSF, EGF, STAB1, NR4A3, MAD1L1, SIPA1L1, MAFF, MS4A4A, TTLL5, FOXP1, MTSS1, ITGA2B, ANKRD55, DDIT3, IGF1R, CXCR2, RNF103, KCNJ15, SLC22A16, TFDP1, CMTM2, SH3BGRL2, HSPA6, RHOBTB1, CREM, TREML1, IL2RA, MAP2, CTLA4, WWOX, WASF3, UBE2E1, APOBEC3A, CXCR4, TNFAIP8, BEND2, AQP9, STAT4, CD83, HBEGF, CAMSAP1, KRAS, PLK2, SLC11A1, FAM20A, TNFRSF10C, TNIK, PROS1, DUSP4, BTG1, SLC2A3, IL1RN, NRG1, PGM5, FAXDC2, ANKRD9, BTG3, IL2RB, PACSIN2, H2AC8, B4GALT5, FOSL2, CD8B, MAPK1, ETNK1, NR4A2, PLOD2, BLTP3B, HERPUD2, JUN, FOSB, CD14, ZFC3H1, PTPN2, TFPI, KAT6B, DUSP1, ZFAND3, JMJD1C, MYZAP, ALOX12, MAML2, EGR1, NDEL1, C8B, PER1, GP1BB, LPP, R3HDM2, AKAP19, ACP3, ACRBP

Column: Table1.XLSX-ST_8-Unnamed_2
Genes (21): PPP1R11, ERAP2, LTA, HLA-DRB1, BAK1, MSH5, SKIC2, HLA-A, NCR3, HSD17B8, EGFL8, AGPAT1, LST1, GPANK1, HLA-DQB2, SGF29, AGER, SLC25A20, PBX2, TRIM39, NPIPB7

Column: Table1.XLSX-ST_14-Unnamed_3
Genes (354): CDK5R1, ZPR1, AGPAT1, ERC1, RAPGEF2, IFNGR2, MICB, MRPS7, MSH6, PVR, GPD2, PIAS2, PEMT, FDFT1, PRKAB1, PPP1R16A, SH2B1, GSK3B, HSD17B12, CBR3, EHMT2, PPP1R11, PPARG, HLA-DOB, HLA-F, ETF1, INPP4B, PLEC, KMT5A, PSMA4, NPLOC4, RPAP1, MSH5, PLCB1, PGS1, NEDD9, HAT1, HSPA1B, PSMB9, INPP4A, ARPC2, KCNG2, CLP1, PPP2R1B, RAPGEF4, GSDMD, SESN2, VARS2, NSFL1C, BAG4, LRP5, RPL10, EGFL8, MAP2K4, GLYR1, TAP2, LILRB1, GYPB, NDUFA13, TSC2, C1QBP, CHMP1A, TXNL4A, GATAD2A, PLCB2, NLRP3, MOG, HDAC7, ST6GALNAC1, HLA-DRB5, TAP1, ABL2, AKR1C2, KIR2DL3, RSRC1, WARS2, MED19, TNFSF12, PPP2R3C, VWA7, BANF1, DNAJC3, DESI1, DDB2, ASAP1, YWHAB, RAC1, PISD, PCGF3, SREBF2, FXR2, HLA-DRB1, HACD3, CD63, VPS37B, MAPK3, GLYCTK, ANXA5, CACNA1I, MAPKAPK3, DCP1A, PRKAG1, ERCC8, CXCR2, FLOT1, TRIM26, DAXX, ACACA, BAHD1, ZNHIT3, APOBR, PPP2R3A, MBTD1, EPOR, SETD2, PRMT5, RPP14, SREBF1, MAP1LC3B, SKIC2, RPL12, TKT, HLA-DOA, TRIM66, AGER, JARID2, ATG7, PRKAG2, GNAI2, SMPD2, UQCRC2, COMT, EZH1, GDI1, CALM3, CARD8, TOP3A, IK, PSMA6, TYK2, PTPRF, LTA, HLA-G, UBE4B, AP1M2, CTSS, CTSB, YTHDC2, CHMP4B, HLA-DRA, PADI4, MRPS6, KAT5, GPANK1, DDAH2, KIR3DL2, INSR, YWHAG, CLN3, MYLK, MYL5, LSS, PPP2R2B, DDX42, NCR3, LTB, ELL, IL12RB1, PSMB8, CXCR1, SUFU, ITIH4, ASF1A, DDX20, MED27, FCER1A, ORAI1, KIR2DL1, PPP5C, SGF29, PBX2, CHRNA5, CD40, PPP1R10, OPTN, EPHB4, RABEP1, GTF2A1, TUFM, MAP3K3, BECN1, EIF5, FADS1, DNTTIP1, LPL, MCM9, TRIM27, SH3RF1, PDGFB, ARPC3, PDCD6IP, NECTIN2, TRIP4, CRK, AKR1C1, COPS3, ELOVL7, CHPT1, NFATC3, PAM16, MEFV, MAPT, TIMM29, OASL, BUD13, NPIPB7, DGCR8, MAPK8IP3, PDCD11, HDAC5, FCER1G, LEPR, SNU13, RRAS2, C1S, SUOX, TRIM33, GRAP, FCGRT, VANGL1, ABHD16A, KSR1, IRF4, ESR2, ITPR3, PLD1, BAG6, KLC4, HLA-A, ATXN3, UTP18, BPTF, STRN, HMGN4, KLC1, CREB3L4, UBXN2B, NHEJ1, MDM4, PILRB, CWC22, CTSW, LILRB2, BMAL1, INO80E, TIMM10, ERAP2, FANCA, IL27, AKTIP, UBAP1, XRCC3, SUMO2, ENDOG, DOT1L, CD226, GDF15, EDC4, CSNK2B, RAP1A, REV3L, PSMC3, MCL1, DIRAS1, SPECC1, KDM2B, HSD17B8, HTT, ACTR5, PML, POR, LPCAT4, FTSJ3, NCOR1, CREB5, RERE, CUL7, MED26, NOTCH4, CDK2AP1, CUL9, RPS26, PRRC2A, MYH14, HLA-C, STK24, EEF1G, LST1, PHC1, DPP3, GSTM4, POU5F1, TRIM39, NID1, ASPSCR1, HLA-DQA2, HSD17B4, RPL8, CALCRL, HLA-DQA1, PTPN12, RPS3, RPL13, DNAJB5, ACADVL, CDC16, MBD4, EEFSEC, LCAT, RPS17, CXXC5, HLA-DQB1, RBL2, DXO, AHNAK, PPP2R2D, PARD6G, LTBR, IPO8, MAD1L1, ATG13, HLA-DMA, WHR1, LIMA1, BAK1, FKBPL, NEIL2, CYP2D6, PRPF8, GALK2, NRP1, GRK5, HLA-DQB2, BANP, IL6R, CD33, FGFR1, HLA-B, SPG7, KANSL1, BSCL2, HLA-DMB, MAPK1, NDE1
